Paper: PMC11234466
Gene lists read by software from the paper's tables and supplementary files (Rummagene). Names were converted to human gene symbols, whatever the organism studied; row order is not kept.

Column: ADVS-11-2403227-s001.pdf-25-CLIC4
Genes (42): CAV1 TAGLN2 ALCAM DPP4 CPPED1 KRT1 LAMB1 H3-3A TMX1 RAB21 PLS3 FBLN1 S100A13 UQCRC2 SLIT2 MARCKS IARS1 HSPG2 ANXA1 CALD1 CLIC1 PTMS RDX RAP1B GBE1 PARP1 SERPINB4 CLEC3B PHGDH RPS18 RTN4 CAP1 RPL17 MANF RPL13A HSP90AB1 GJA1 RPL7 AFP NOP56 SLC16A3 COL1A2

Column: ADVS-11-2403227-s001.pdf-26-RPLP0
Genes (42): FKBP1A COL1A1 RAB8A NIBAN2 ENG GLA RAB19 PVR DDOST PKM CNPY2 C1QBP RRAS CCT7 GNAI2 CAPN5 ACO1 RCN3 CTSZ CKM RAB11A H2BC21 EDIL3 NUCLEOLIN HEYL GLIPR2 PARVA RO60 DDX5 GSTO1 FOXO1 ANXA2 CD59 CPN1 GRIA3 NPM1 LTF BHMT SRSF10 LAMTOR1 RPL36AL ITGA6

Column: ADVS-11-2403227-s001.pdf-27-GNAQ
Genes (43): MFGE8 C3 CD151 YWHAB LDHA ALDOC RPL8 IMPDH2 GSN RPL18A PDCD6IP GPX3 YWHAE RSL1D1 ANXA7 ITGA3 CPA4 ERO1A SH3BGRL3 BZW1 P4HB ITGB3 DSTN RPL15 DDAH2 RPL27 PTGES3 RPS9 EIF2S2 EML2 ACTN4 PCDHGB6 SF3B2 RNH1 VIM MYOF GDF5 MEP1A PPIB KPRP KRT10 CALHM5 RHOA

Column: ADVS-11-2403227-s001.pdf-28-SNRPD3
Genes (43): KRT2 VTN HNRNPDL ITGB1 SRSF6 TAGLN BASP1 FKBP2 KIDINS220 HSP90AA1 CALU SUPT16H APRT COL6A1 SERPINC1 S100A6 LGALSL SRC PDIA4 ACTBL2 ZYX PRKDC ATP2B4 FLNC NAP1L1 SLC4A1 APOC3 GNA13 RBM25 PSMA3 TXNDC5 NACA POU5F1 PSMB5 NHERF1 H2BC18 COL6A3 RPS23 B2M NME1 GSTM2 KRT16 U2AF2

Column: ADVS-11-2403227-s001.pdf-29-VCL
Genes (43): CALR LTA4H CTNNA1 RNF11 ARPC5 COL3A1 SPP2 GPI G6PD RPS3A COTL1 H4C1 P2RX1 LAMC1 HSPA5 F10 ABI1 FN1 DCD UCHL1 CDC42 RPS15A DSG2 AP3D1 HNRNPU FSCN1 PSMB6 PGAM1 SERPINB12 VCP ITGA5 TECPR2 CTNNB1 MYL12B SERPINF2 MYL6 RHOG YWHAQ APOB FSTL1 CTSB PHB2 YAP1

Column: ADVS-11-2403227-s001.pdf-30-PRDX6
Genes (5): ARPC2 ACTN1 MYL9 ALDOA CPNE2
